Paper: PMC7641301
Gene lists read by software from the paper's tables and supplementary files (Rummagene). Names were converted to human gene symbols, whatever the organism studied; row order is not kept.

Column: gkaa277.nxml--Forskolin
Caption: are the major protein family for which PPIs were detected by XL-MS. Interestingly, TPM1, TPM**2**  Sequence, gene entry and name, transcript number and origin of the AltProts identified to be in direct interaction with the TPM RefProt family members after 48 h of Forskolin treatment in NCH82 cellsTRNAU1APEPHA5MAP2PSPC1RemovedPLEKHA2PHF6LELP1ITGB2-AS1
Genes (6): CBX2 DHCR24 GADD45GIP1 HP LEO1 PLEKHH2

Column: gkaa277.nxml--Gene_name
Genes (7): EPHA5 LELP1 MAP2 PHF6 PLEKHA2 PSPC1 TRNAU1AP
